Paper: PMC7283543
Source: Rummagene, which extracts columns of genes from supplementary tables. Genes are given as human symbols even where the study used another organism, and not in the table's order.

Column: LSA-2020-00650_Supplemental_Data_4.xlsx-Monocytes_near_risk_SNPs-Gene_Name; LSA-2020-00650_Supplemental_Data_4.xlsx-NK_cells_near_risk_SNPs-Gene_Name; LSA-2020-00650_Supplemental_Data_4.xlsx-B_cells_near_risk_SNPs-Gene_Name; LSA-2020-00650_Supplemental_Data_4.xlsx-CD4_cells_near_risk_SNPs-Gene_Name; LSA-2020-00650_Supplemental_Data_4.xlsx-CD8_cells_near_risk_SNPs-Gene_Name; and 5 more
Genes (1284): MAPK13, CXCR5, NUBP1, STAT5A, CBL, SLC35H1, ILF3, CD70, MTRFR, FBXL20, DRC12, FUZ, ZG16, ZNF212, IL20RA, VWCE, ASPHD1, TSKS, PSPN, MORN1, FCER1G, BTBD8, PPP1R15A, CLYBL, KLHDC9, EXOC6, TNFRSF25, SF1, TOP3B, DKKL1, HOXA13, RPS6KB1, TTYH3, ZNF688, USF1, FCGRT, CPEB3, TRIP10, GDPD3, SLC15A3, ZNF438, EIF2B1, RGS1, NCAPD2, FOS, AGBL2, ABHD16B, RPL5, LSM4, SOX18, ACTRT2, PRM2, CLEC12B, MED25, ITGB3, ITLN1, PPP2CA, MOK, CD3G, ARFRP1, FLVCR2, TAGAP, TSR3, SKP2, ETV7, C2orf69, MMP9, WNK4, KMT2A, PLEKHG5, CPT1B, ARFGAP1, VPS25, DDAH1, NFE2L1, MSLN, C1QTNF8, KLRB1, CTSA, ZCCHC24, CHD5, USP32, CHTF18, SLC35D3, BAIAP3, SCNN1A, ESPN, TMEM219, STAT4, ARRDC2, CD86, MORF4L1, SPRY4, C1D, OXER1, TPSD1, ZNF335, PLA1A, GPR65, SCHIP1, RNF114, CCN1, GRK6, BECN1, SUSD5, GLB1, RELL2, CCDC116, DDX6, UBAC2, AOC3, NUDT22, TNFAIP3, FGF1, RBP7, TMEM216, CHCHD1, IL2RA, PEX10, TYK2, CMC1, NRXN2, BCL9L, HIRIP3, ZNF771, DDC, MYO1B, ARHGAP9, VPS37C, CIB1, ADAMTS7, ACTN1, CHRNA3, PEX14, IFT46, SLC34A1, RTTN, S1PR2, CRB3, MOV10L1, AP1M2, RDH8, TMPPE, IRF3, IFI30, PIH1D1, CACNA1H, ZGPAT, AVIL, GPR25, MYBPC3, PDLIM7, SPI1, DOK3, LZIC, CHERP, NTF4, CAPN15, MAZ, DFFA, PRPF19, PEX7, FAAP20, C3orf80, PRMT7, EIF4E3, PRR15L, OS9, UCKL1, LMF1, NDFIP1, EXTL2, BATF, TCAP, ACSBG2, TNP2, TNFAIP2, MPZL3, ADRA1B, PDE7B, CIAO3, CDH3, TMEM52B, TBX21, CD6, PTH2, LIME1, SNRNP35, PLTP, ESRRA, TMEM59L, OCSTAMP, COX17, DCAF5, SP6, SP2, CLEC1A, CAMSAP2, COPA, GPR108, TMEM132A, MLH3, IREB2, UBA52, MAPK8IP2, FBXL16, GJA10, IL12B, DOK6, RASGRP2, PLCH2, PTMS, ADCY3, EFCAB13, CHCT1, RNF26, CAMK2G, ITGAL, RPAP2, LITAF, PTK6, MRPL51, ACR, CDKL3, PPP3CB, NCOA1, PLXNB2, EZH1, GDPGP1, TYMP, MYL4, UBE2B, HES2, FBXO40, TRAF3, UPK1B, PPP1R1B, ZP1, TTF2, REG4, PLA2G15, TLCD3B, SEMA4B, IDH2, KXD1, SBF1, ZC3H6, SLC15A2, WFDC10B, LMF2, UNC45A, YIPF2, CD1A, CDC37, RGS14, SH2D3A, GMEB2, C16orf54, SMC4, ACOT7, ATP23, BCL2L12, QTRT1, B4GALT3, FBH1, USP21, CINP, SLC25A23, ARHGEF25, NFKB1, YDJC, NGRN, GLS, WDR90, HHEX, C5orf15, NAGLU, B4GALT7, ANXA7, CHRNA4, ZEB1, JUND, PPIF, PHLDB1, CA4, ARHGAP30, ZSWIM3, WFDC8, RCN3, SAXO4, MSS51, TMEM9, TCEA2, ACYP1, ATP5MG, DDIT3, UCHL5, SLC39A8, HOXA9, FERMT3, B4GALT4, TPSG1, SKI, FOXP1, NADK2, PPP3R1, OGFOD2, C2CD2L, PTPMT1, MAP4K2, GYS1, FBXL2, IDE, C19orf44, RHOT2, PGD, MYT1, NUCB1, GSDMB, TMED2, ZSWIM8, PRDM16, FCRL4, PRR35, CARD11, FCHSD1, OSBPL7, ANKRD55, CD1C, UBP1, HSD3B1, GPR27, OLFM2, CDKN1A, MAP3K7, SNRNP70, SP140, MVP, THAP3, TUBG1, CLMB, ZNF467, PSMD3, RCOR2, HOXA10, RPS25, PSME3, PEX19, ARAP3, RSPH3, BMP10, UBE4A, KIF5A, ISYNA1, TMEM38A, CORO1A, DNAAF10, C1QTNF5, ZC2HC1A, CYP24A1, FCRL3, NCAPH2, PROK2, ODAD4, RPL37, NR1H3, HSPB9, DNAJC27, TUBB4A, FCRL2, SEPHS2, TSPAN31, MCRIP2, KIF11, PSMC3, MAPK11, VEGFB, VANGL2, RIMBP3C, INAVA, IL22RA2, SKAP2, RAPGEFL1, DNAJC5, RBM17, SPATS2L, ZFP36L2, QPRT, TMEM39A, ARL6IP4, ANTKMT, AP2A1, TBKBP1, WFDC10A, INHBC, FBLN7, GABARAPL1, CD226, KCNH4, CRLF1, RASGRF1, MACROD1, ELMO2, SP140L, TCTN2, TNFRSF1A, C3, IL7R, ICAM3, PTGDR2, MLC1, CPNE5, ALPK2, CBLB, DOK5, EVX1, STK38, PKP1, LRRC25, GAPDH, S1PR5, TMED5, MED24, NKAIN4, CRTAP, NEK10, MERTK, ORMDL3, ASB13, CCDC18, KCNAB2, ARGFX, THADA, CFAP91, MRPL4, COASY, NIT1, DEDD, PYGM, LDLR, IFFO1, TMED10, TREH, EEF1A2, ICAM5, SCRN2, ABCG4, ABCB9, ALDH8A1, PTRHD1, CGB1, TASOR2, RAMP2, SPINT4, SLC17A7, CNTD1, RAB24, TAX1BP1, PDE4A, PPIL1, GPR18, PRM3, COX4I1, CELF1, TVP23A, IL12RB1, RPS6KA4, ZC3H7A, ANKRD34C, PARP9, MTF2, STUB1, IFNGR1, DOC2A, NEK9, MS4A10, GNB3, ZPBP2, NR1I2, DHDH, RANBP3L, FAM162A, IGFN1, TNNT2, STAT5B, RNF207, DNAI3, GPR88, TMED1, CLEC12A, CDK5RAP3, LIN7B, ZBTB46, EVI5, RGS2, SEZ6L2, KCNA7, FKBP8, MBD3L2, PHGDH, HCLS1, R3HDM2, TIMMDC1, SANBR, PITPNM2, CNOT10, UNKL, ADAMTS16, PPIL2, MANBA, PKIA, NDST2, RPL13A, ADAMTS4, SLC7A6OS, TPSAB1, PIP4K2C, SLC38A9, SLC6A16, ELMO1, RILPL1, SLC5A5, MAPK14, DIPK1A, MAP1S, IL31RA, SLC9A8, MAB21L3, SSBP4, PCIF1, GPR137, ZNF764, TMEM191C, DYNC1LI1, PFKFB3, KRABD3, ACER1, HOXA1, NOTCH2, MPV17L2, MPHOSPH9, NECTIN4, KCNK4, ASCL5, GNPDA1, LPAR5, CTSH, ZNF281, CD48, GDF15, HMBS, GDI2, PAGR1, OLIG3, SLC2A4RG, PBOV1, SDHAF2, CDC27, F2RL3, SLC35E1, HAO2, ZFP90, MARCHF9, TUBG2, HSD17B1, PFN3, HCAR1, SSTR5, TMEM25, EEF1AKMT3, THRA, CD1D, RAB44, TM9SF2, CNP, GPR153, FAM32A, SLC16A14, SLC9B2, VDAC1, YPEL2, KLRF1, ZNF697, PPDPF, RAB3A, TNFRSF14, MSL1, ALDOA, GPR162, KPNB1, GNG13, RGS21, KLRD1, RTEL1, DNAJC4, DYNLT1, SEPTIN1, RRAS, VCAM1, COPS7A, CCDC86, CLEC1B, SEC11C, CYP4F11, KEAP1, ICAM4, ZNF783, IGSF11, KLHL10, DTX3L, P2RY11, CD40, KAT2A, NHLH1, CLEC7A, PNPLA1, TANGO6, ACLY, APOA2, MED1, LAG3, CD80, PRR7, GPR141, INHBE, PACSIN3, COL20A1, CNRIP1, ATP6V0E2, TAS1R1, CBX1, CARM1, UQCC4, WFDC3, DDX55, STARD3, STAT1, EIF2B2, TEKT5, POFUT4, ALKBH7, SLC22A12, BDH2, FOXR1, TUBD1, FDX2, SYTL3, BACH2, CDH1, TEAD2, TRAPPC4, REX1BD, CD69, LRRC46, LTBR, MIOX, HOXA6, EAF2, FBXO36, MIX23, CDK4, PRR12, ERBB2, FCRL5, SLC4A7, CYB561A3, GOLGB1, ACOT8, UPK2, CISD2, JAML, CDK12, PLCB3, SRSF3, STAC3, KCTD13, SCO2, MYB, MCOLN3, C6orf89, CD3D, COPZ2, SDK1, C1QTNF4, WFDC11, FAM180B, SPATA2, CAMTA1, FLT3LG, ZNF746, GALC, CRTC3, AMZ1, HDDC3, TEX55, TPM4, NOL9, PCDH1, NEDD4L, DNAJC11, ZNF785, SMARCA4, LAD1, DCAF8, EZR, DPAGT1, PLEKHG6, USP54, MYC, OLR1, HES5, NOSIP, CLSTN1, KCNK10, GALNT16, EXD2, MAF, AGAP5, NEURL2, PCMTD2, SPATA25, ZNF48, KCNH8, BAD, VWF, LYZL2, HIBADH, AP3M1, HINFP, TMEM87B, IKZF1, SRMS, CLEC2D, SLAMF6, NPBWR2, STMN3, CGB5, GNA12, WFIKKN1, TNFSF9, EOMES, CD3E, RAB8A, SEC24C, H2AX, MLX, CSTA, CIMAP1B, THEMIS, SPMIP7, SP110, MADD, CLTC, HCAR2, ANKRD9, VCL, DDB1, HBS1L, TRPT1, SLC7A6, IQCN, TBX6, YPEL3, ALCAM, PRRT2, MIEN1, ZNF710, KCNQ2, TTLL5, PAPOLG, ZNF557, PDE4C, ING4, RPL18A, SPEF2, ZCWPW2, WDR24, WWOX, UBE2D3, KIF22, HEATR6, KLHL21, MED26, LMAN2, MAPK3, HEBP2, EBF1, ZNF768, FCRL1, PRRG2, TSTD1, CCDC154, MALT1, CD4, MARK2, INSL3, GNPTG, ILDR1, CCDC78, CLEC2B, TUBGCP6, SLC39A13, CLEC16A, ATG4D, TIMM29, PPOX, ZNF747, PRDX5, SLAMF7, IL12A, FSTL4, NDUFS2, CYP4F2, HOXA2, TTC33, NT5C3B, ESRP2, SLC25A41, COA3, AGAP2, HK3, JADE2, INO80E, SATB2, ZNF862, RNF14, UGT3A2, PHLDA3, RNF145, UIMC1, IGSF3, SLC44A2, ZNHIT6, KRI1, DPH5, KIF1B, TRIP12, CHRNA5, FAM193B, ZNF774, CPSF7, NLRX1, CHTF8, PRKAA1, RMI2, PGPEP1, SPSB2, FTL, VPS37B, UBE2L3, SDF2L1, CD27, CASP8AP2, GSE1, OTUB1, SLC9B1, JDP2, AZI2, MBD3L5, SLAMF1, FAM153A, GLMN, PFDN2, UGT3A1, RGS19, DNAJC7, NHLRC4, PLEKHH3, RAB5C, FNDC1, METTL1, ELL, ZNF346, TBC1D10B, CYP26C1, CACNA1S, ZBTB48, FURIN, PROKR1, CTNNBIP1, BNIP5, PPP4C, BCAS1, POLQ, KPNA1, TULP2, SOX8, WIPF2, DNM2, PNMT, AOC2, PPP1R14B, CAB39, DDB2, TECPR2, MAST3, JAZF1, PRMT1, SLC13A3, NCOA5, TRIM59, ZNF398, CAVIN1, MXD3, CLCN7, RNFT1, NAA40, VAMP1, ZSWIM1, GLI1, JMJD8, KIF14, SYDE2, PLEK, HYOU1, TELO2, PFDN4, SYNPO2L, ZNF282, TSFM, KCNN1, KMT5A, DNMT1, HOXA11, SP100, SNN, IL7, MAN2A2, SLC22A11, HYKK, B4GALT5, KIF21B, TNNC2, CDKN2D, ZNF384, ATP6V0A1, VAV1, ALDH16A1, ANKRD16, IQGAP1, TTLL8, FLRT1, TTC36, TNNI1, NOP2, POU5F1B, CD101, CCDC88B, ICAM1, HES3, EFR3B, UTP4, ERG28, HCAR3, HMGCS2, TYW5, VPREB1, IFT43, C1orf146, CENPO, DOCK9, KIRREL1, S1PR1, ZMIZ1, PARP15, MYOZ1, CSF3, SBNO1, ACP2, DENND1C, FNDC11, TMEM109, BLM, UFC1, PIGQ, ARSA, KCTD20, KBTBD4, DHX58, CD37, MYL11, PHF13, VPS11, NWD1, SNX11, IL6ST, PERP, PANX2, UBLCP1, CDC14A, FIGNL1, PXT1, NKIRAS2, PPFIA3, HELZ2, FBXO48, NPHP4, WFDC9, CTDSP2, HSH2D, ADGRE1, CENATAC, ADM2, ZNF512B, CCDC124, JAK3, TMEM138, ANO2, PTPRJ, CDIPT, CARD6, SAMD10, CD244, HAAO, CD5L, ZNF425, CD58, RO60, TAPBPL, C19orf73, BAX, EIF3G, MRPL10, ADPRH, METTL26, TRPM4, CD5, UNC13A, PRPF6, PRELID1, HIP1R, WDR5B, HIC2, CYP27B1, GTF2H3, DCTN2, MAPK1, RPL22, WFDC13, TGFB3, GTF2F1, MPZL2, HAGHL, SNAI1, EIF5AL1, SOCS6, ZC3H8, MCAM, DDX41, CD9, KLHL26, PLEKHA4, HSD3B2, LY9, ICMT, DELE1, MAP3K5, NCSTN, BCL11A, TPI1, KLHDC7B, SPN, HRC, ADK, ARFGEF3, B4GALNT1, SHFL, ZNF334, FIMP1, UBE2C, SELENOO, XTBD1, ARHGAP31, MCOLN2, GRB7, TXNDC11, OPRL1, PTGFRN, HDAC3, HDAC10, CNTNAP1, CHD4, MEN1, YPEL1, PTOV1, NHERF4, SHANK3, LPAR3, GSDMA, SLC37A4, DENND6B, DDX4, CLEC9A, SNX21, C1orf52, MMEL1, AHI1, ZNF839, CRTC1, COX8A, PRXL2B, PTRH2, IKZF3, ZNF689, GHDC, DENR, CASC3, IFT80, ZC2HC1C, RABL2B, PSMA4, CIB3, FCHO1, ARHGAP25, TAOK2, ZNF532, FES, SCAF1, SATB1, PLAU, CENPS-CORT, SKAP1, NMNAT1, ACRBP, MS4A15, SMPD3, CD84, SOCS1, RAB40C, NDUFS3, KCNB1, RAVER1, PUS10, TCF7, PEX13, PTGIS, RGS13, EMC8, ANGPTL6, TRABD, SLC12A5, PNPO, VMP1, RETREG3, ZPBP, TMED9, C6orf58, CDH22, HOXA5, CYP26A1, FKBP2, SLC26A8, LMBRD2, SLX1A, STIP1, PANK4, DNTTIP1, HOXA7, F12, BCL10, RUVBL2, MTCH2, TRMT112, PEDS1, TNFSF14, CCR10, TPD52L2, APLF, PTGER4, KASH5, NEUROD2, MAPK12, NPEPPS, NAB1, CHRNB4, LKAAEAR1, RHBDL1, AP1M1, UBE4B, ADAM30, IL15RA, PPM1F, KLHL11, MLF2, RPS11, CDK2AP1, HOXA3, REL, NSD1, BRPF3, RGS18, RPUSD1, POMC, CALR3, CCR4, COL5A3, IQCB1, POGLUT1, CLEC2A, CD2, ATP1A1, CMTM6, ZFP36L1, RCOR1, SMIM7, CD2BP2, SRPK1, TRIM71, HAS3, ITSN2, SLC30A7, PIK3R2, PSMC3IP, ANAPC1, DTX3, LHB, CAPSL, CLPP, KLF2, USP5, NR1I3, PCDH12, IRF8, PTX4, MBD6, CIITA, USP2, PGAP3, GPR183, EPS15L1, SPATA7, DDX59, MDN1, SFTPA1, CDCA3, HCRT, GFI1, CEBPB, RAPSN, C20orf204, CASR, POPDC2, PNO1, ITLN2, EPHX4, FGFR4, ARCN1, KHSRP, PIANP, DCTPP1, NUP160, TMED3, SKP1, CPT1C, CSRP1, MLLT1, CCDC62, DBN1, PRM1, NR1D1, AMN, DHX40, ZNF777, PGA3, STAT3, OR10H4, UBE2I, RER1, SIN3B, CDC42BPB, DEXI, HOXA4, ZNF385C, METRN, B3GNT3, GRB10, RILPL2, MS4A8, GINS2, SFTPA2, PPP6R2, FNBP4, MARCHF5, TOMM40L

Column: LSA-2020-00650_Supplemental_Data_6.xlsx-Monocytes_near_risk_SNPs-Gene_Name; LSA-2020-00650_Supplemental_Data_6.xlsx-NK_cells_near_risk_SNPs-Gene_Name; LSA-2020-00650_Supplemental_Data_6.xlsx-B_cells_near_risk_SNPs-Gene_Name; LSA-2020-00650_Supplemental_Data_6.xlsx-CD4_cells_near_risk_SNPs-Gene_Name; LSA-2020-00650_Supplemental_Data_6.xlsx-CD8_cells_near_risk_SNPs-Gene_Name
Genes (1281): PTGER4, MCAM, TNFRSF14, TBC1D10B, STAT1, DEXI, KRI1, METTL1, PPP1R1B, DPAGT1, HOXA7, IFNGR1, NEDD4L, KCNAB2, MPV17L2, KCNK10, KIF21B, HIBADH, HCAR3, PFDN2, RETREG3, ANKRD55, CCDC18, CNP, S1PR2, ARFGEF3, ALDH8A1, MED24, RDH8, IKZF3, HSD3B1, RAB24, GFI1, ZNF777, CLEC12A, RPL18A, CAMSAP2, PRDX5, ABCG4, TRMT112, IQCN, EIF3G, MAP4K2, GAPDH, PPM1F, IL31RA, CIITA, CLEC16A, HCAR1, HES5, CAVIN1, HRC, ZPBP2, PAGR1, MAP1S, PRR15L, PRM1, PEX10, ACLY, QTRT1, GNA12, CRLF1, ZNF862, CD1D, TIMM29, GSDMA, MAF, MIOX, TM9SF2, AGBL2, PNO1, ZC3H7A, SLC25A41, CLSTN1, HCLS1, MORN1, CD6, COPA, DDC, OCSTAMP, TRAF3, WIPF2, SYDE2, RGS2, TMEM38A, MEN1, USP2, DTX3, C1orf52, DKKL1, CLEC1B, ZG16, CLEC1A, PTGIS, MOK, TNNT2, ACRBP, STK38, VWF, NCOA1, TBX6, ZC2HC1C, TOP3B, PTH2, RPS11, SPI1, CPEB3, MS4A8, TPSG1, PAPOLG, ATP6V0A1, PHF13, ARFGAP1, APLF, NDUFS3, MBD3L2, HCAR2, CRB3, TTYH3, FGF1, CELF1, FAM162A, ZNHIT6, CARM1, PLEKHH3, NAB1, EXTL2, SKI, EIF2B1, TXNDC11, PPIL1, COPZ2, SMIM7, KLHL26, VPS25, TPM4, PPP3R1, RNF26, HAO2, PSME3, FBXL16, EPS15L1, TMED9, MYL4, ARFRP1, TCTN2, BLM, DNAAF10, DHDH, RHBDL1, IL12RB1, CCDC124, FLRT1, FKBP8, DDB2, DDAH1, FGFR4, VDAC1, CALR3, CDKN1A, TOMM40L, CD48, SNX11, ZNF282, NR1D1, TANGO6, RAB3A, ARHGAP25, ADAMTS4, SCO2, DDX6, DYNC1LI1, GLB1, HEBP2, MTRFR, MAPK13, FAM153A, AGAP2, EVI5, LAD1, PIP4K2C, MDN1, MANBA, PKIA, EFR3B, IGSF3, KCNH4, MAPK11, ALDH16A1, MYL11, B4GALT7, UBE4A, TECPR2, OTUB1, UCKL1, PIGQ, RPS25, ACOT8, CNTD1, MAN2A2, CIAO3, ZFP36L2, JMJD8, LMAN2, CPT1B, KIF1B, ARRDC2, BAIAP3, HSD3B2, RPL5, PLA2G15, XTBD1, UBLCP1, SBNO1, C19orf73, CFAP91, TUBG1, RTTN, REG4, THAP3, CCDC88B, KCNK4, NKIRAS2, TNNC2, AZI2, TMEM109, IFFO1, TNFSF9, HOXA6, C20orf204, SATB2, FNDC1, PTGFRN, SLC35D3, PDE4A, FUZ, CIB3, PTRH2, GPR137, FCGRT, SLC15A2, KCNA7, DDB1, ELL, DENND1C, FAAP20, NDUFS2, SP6, STAT3, TNNI1, KHSRP, GTF2F1, SLC9A8, HAGHL, BECN1, NOTCH2, DNM2, CACNA1H, GRB10, SLC9B2, HSPB9, SRMS, SLC9B1, PNMT, ACTN1, HES2, PDE7B, KCTD13, STAT5A, ZFP90, RAPGEFL1, EFCAB13, AMZ1, SKAP1, ZNF398, NAA40, TPI1, NTF4, FAM32A, TSFM, MMEL1, PLCB3, CSF3, REX1BD, WFDC8, HOXA9, CIB1, NOSIP, PSMD3, ZNF512B, SLC6A16, CDH1, SEC11C, DOK6, NR1I3, DDIT3, SLX1A, SLC35E1, JAK3, DDX41, AGAP5, PHGDH, GLS, WFDC13, GPR183, MCOLN3, PEDS1, KPNA1, GDPGP1, SLC39A13, PRR12, ODAD4, RAB44, CBL, LPAR5, PRR35, RRAS, PHLDA3, ESPN, BAD, UCHL5, ALCAM, LPAR3, ABHD16B, SDF2L1, CGB1, BCL9L, FNBP4, ZNF384, CASR, TMEM52B, ESRRA, UBE2B, C6orf58, CHD4, EXD2, ITGB3, GRK6, WNK4, COPS7A, ZNF346, SCAF1, UGT3A1, PTX4, CDKL3, HEATR6, SNRNP70, VANGL2, CD1C, KCNN1, CD244, CD3D, RNF114, TGFB3, TMEM39A, ADCY3, NUCB1, DOC2A, CDCA3, PTPMT1, CCR4, MLLT1, CD70, SPRY4, CISD2, ZCWPW2, TMEM219, DYNLT1, COL20A1, BRPF3, EEF1A2, ITGAL, GSDMB, PPP2CA, ZNF689, CIMAP1B, TULP2, NEUROD2, ELMO2, ZNF771, PRPF6, HELZ2, CLCN7, IL20RA, ANKRD9, PGD, CCR10, KLRB1, FCHSD1, ITLN2, TPSAB1, MARK2, TMED2, RAB40C, CD58, CLEC7A, PRDM16, SP100, VWCE, PROKR1, ATG4D, TTLL8, NHLH1, CSTA, TMEM132A, PRPF19, DNMT1, CLEC2B, HOXA2, COX4I1, ADAMTS7, TRPM4, COL5A3, TUBB4A, STIP1, YPEL3, RAB5C, DBN1, CHTF8, DTX3L, SANBR, IGFN1, STAC3, ZSWIM1, CDC27, RILPL2, PCDH1, ZPBP, COX8A, NOP2, FBLN7, CD86, WFDC11, FBXO48, MCRIP2, THADA, ATP23, RNFT1, CRTC3, CDK5RAP3, SFTPA1, RANBP3L, UBE2D3, EEF1AKMT3, KLRD1, HMGCS2, CORO1A, KIF14, TTC33, YPEL1, ING4, PXT1, PRMT7, TCF7, PFKFB3, C5orf15, IL15RA, PANX2, PFN3, PPOX, FCRL4, KASH5, PRR7, HOXA10, TRIM59, FSTL4, FCRL2, HSD17B1, TNFAIP3, MBD6, TMEM216, TRIM71, NUDT22, MRPL10, NEK9, ANGPTL6, ALPK2, GPR65, ICAM5, CPT1C, SLC12A5, NCSTN, PRRT2, RPL37, EIF4E3, CLMB, TMED3, DNAJC11, QPRT, IRF8, SEPHS2, PEX19, FKBP2, RGS13, PTGDR2, MAPK1, RBP7, ARCN1, SLC39A8, CD101, SUSD5, TYMP, ZNF335, ALKBH7, AOC3, PRM2, CDK12, CYB561A3, ALDOA, CDIPT, PTPRJ, ZMIZ1, PPFIA3, TMEM9, FURIN, CTDSP2, TNFAIP2, GDI2, ZCCHC24, OXER1, ARGFX, UBE4B, TSPAN31, C6orf89, UPK2, SP2, HES3, JUND, SEZ6L2, SBF1, TNFRSF1A, SPATA25, SOX18, SMARCA4, GPR27, KLF2, SLAMF1, OS9, FCHO1, BCL10, KLRF1, ARHGAP9, HOXA11, RAMP2, MYBPC3, COASY, WWOX, SP140L, ZNF746, VPREB1, FAM193B, FNDC11, STAT5B, ANTKMT, C3, VAMP1, VPS11, PEX14, LY9, WDR5B, CA4, HDAC10, LYZL2, SPATA2, BCL11A, ZNF212, MLF2, THRA, FOS, SKAP2, IQGAP1, ITLN1, GJA10, GALC, RGS19, CASC3, RGS14, CLEC12B, BCL2L12, HAAO, EZR, NCOA5, RAB8A, PHLDB1, ANO2, INSL3, NGRN, UBP1, TUBD1, SNX21, ADM2, YPEL2, PLCH2, CAPSL, MYO1B, ZNF281, LITAF, JAZF1, PANK4, EMC8, YDJC, CNTNAP1, RAVER1, HHEX, ATP6V0E2, LZIC, DIPK1A, PIANP, HOXA3, UIMC1, ADAM30, CDH3, CDK2AP1, BMP10, CDC42BPB, NMNAT1, SLAMF6, TRIP12, CASP8AP2, TMEM87B, IFT43, CHERP, SKP1, CD1A, LDLR, PNPLA1, CDKN2D, TAOK2, MAST3, ACER1, F12, PPDPF, DHX40, IL7R, KPNB1, TPSD1, IREB2, CDK4, CHCHD1, IFT80, GNPTG, HCRT, ATP5MG, UFC1, PTK6, IL7, KIF22, CLYBL, CLEC9A, RER1, PRKAA1, TMED10, BCAS1, SNN, ARHGAP30, DOK5, CRTC1, USP5, ANAPC1, MTF2, SLC44A2, FCRL3, ADAMTS16, MACROD1, TEKT5, C1QTNF5, CYP4F2, OLFM2, USP54, MYOZ1, NCAPH2, MAB21L3, INHBC, CENPO, CDC14A, MED1, USP32, VCAM1, TVP23A, JDP2, PSMA4, VAV1, JADE2, PARP9, TNFRSF25, RELL2, KMT2A, B3GNT3, C2orf69, PLEKHA4, NEK10, TBX21, S1PR5, CD2, HOXA13, CD9, KCNQ2, ILF3, TSR3, KXD1, TSKS, LTBR, OSBPL7, IKZF1, TMEM191C, VMP1, KLHL10, IDE, ERG28, CTSH, INO80E, C3orf80, TEAD2, DPH5, ZNF532, HDAC3, FBXO40, F2RL3, RPAP2, NT5C3B, NHERF4, NKAIN4, KLHL21, PROK2, FES, CPNE5, R3HDM2, PRRG2, STUB1, ZSWIM3, PPIL2, PBOV1, SELENOO, ETV7, UNC13A, WFDC10B, IL12B, ZNF839, ZNF785, MORF4L1, DCTPP1, PLEKHG6, TMEM138, CBLB, TYK2, RGS18, UNC45A, IL6ST, SH2D3A, CCDC62, RGS21, KAT2A, KRABD3, KCNH8, DDX55, NR1I2, MAPK12, SLC5A5, GSE1, MAP3K7, FLVCR2, FCRL1, CD3E, IGSF11, MRPL51, AOC2, ACYP1, EIF5AL1, ZC3H8, CHD5, DCTN2, B4GALT3, ZFP36L1, PLAU, SLC15A3, SMC4, ANXA7, GPR88, RCOR1, HYOU1, ARL6IP4, TUBG2, MSL1, CD40, PFDN4, ZNF557, NR1H3, PYGM, VPS37C, LIN7B, ITSN2, SYTL3, PLEKHG5, PTOV1, ZNF438, DELE1, HSH2D, AMN, MMP9, PITPNM2, ICAM4, ARSA, IL12A, TAS1R1, VCL, DDX4, NPHP4, ZC2HC1A, CCDC116, SP110, CD69, OLIG3, NAGLU, GHDC, GDF15, POFUT4, ZNF48, ESRP2, DDX59, TSTD1, LRRC25, GPR162, KLHDC9, ZNF774, LMBRD2, LAG3, NCAPD2, SPINT4, CHTF18, STAT4, PSPN, RILPL1, SEC24C, ACR, RPS6KB1, NADK2, RMI2, MTCH2, MERTK, H2AX, GALNT16, CD226, UBA52, IL22RA2, PSMC3IP, TCAP, MYC, CLEC2D, GMEB2, SDHAF2, ACSBG2, CCDC154, DNAJC27, ADPRH, NRXN2, GNB3, RAPSN, KIF11, CD3G, SIN3B, RPS6KA4, FLT3LG, SOCS6, BACH2, CAMK2G, SATB1, ZNF768, KLHDC7B, FOXR1, CRTAP, ACP2, RCN3, C1QTNF4, TMPPE, PEX7, MIEN1, TPD52L2, RNF145, PPP1R15A, SLC25A23, NDST2, TRIP10, SLC30A7, GLMN, CLEC2A, PCDH12, CHCT1, RPUSD1, FCRL5, EPHX4, CGB5, GTF2H3, YIPF2, ARAP3, NUBP1, C19orf44, ZNF425, SKP2, RPL13A, ZNF783, MYB, EVX1, PTMS, MAPK8IP2, CYP26A1, MIX23, KLHL11, AP1M1, ZBTB46, LSM4, FBXO36, SEMA4B, SHFL, NOL9, SNRNP35, JAML, FIGNL1, ISYNA1, ICAM1, SLC37A4, MXD3, TAX1BP1, TASOR2, DEDD, TMEM59L, KEAP1, TLCD3B, CHRNA4, DOCK9, CD80, B4GALT4, FBH1, CYP26C1, CNOT10, SMPD3, MAPK14, UBAC2, FTL, TYW5, NDFIP1, WFDC10A, IFT46, PPP1R14B, PDLIM7, MPZL2, PLTP, RASGRF1, CARD6, ZBTB48, DCAF5, ZP1, GLI1, SOCS1, CD37, SHANK3, ZNF747, GPR25, LKAAEAR1, ZNF385C, C16orf54, IL2RA, AP3M1, TIMMDC1, CMC1, AP2A1, PTRHD1, CYP4F11, TELO2, B4GALNT1, CACNA1S, SSTR5, CBX1, TTC36, IQCB1, ZSWIM8, UBE2L3, RCOR2, ZNF334, PGAP3, SPATA7, KCNB1, TUBGCP6, RTEL1, TRPT1, SLC17A7, ADRA1B, CAMTA1, MVP, APOA2, ICAM3, FOXP1, PDE4C, PLXNB2, OLR1, ASPHD1, PLA1A, PLEK, ZC3H6, SFTPA2, ZGPAT, TNFSF14, CHRNA3, CENATAC, UBE2I, SP140, ANKRD34C, HIP1R, NECTIN4, COA3, COX17, WFDC3, ZNF697, RUVBL2, TAGAP, BNIP5, MAP3K5, SLAMF7, FDX2, NSD1, CNRIP1, USP21, ASB13, KBTBD4, SLC13A3, FIMP1, PPP4C, THEMIS, RSPH3, PPIF, SLC7A6OS, RGS1, CARD11, TTLL5, GPR18, CHRNA5, LMF1, CEBPB, P2RY11, MYT1, EXOC6, ILDR1, SLC2A4RG, SDK1, KIF5A, POU5F1B, RIMBP3C, SAMD10, ICMT, UQCC4, MLH3, HAS3, SYNPO2L, CINP, VPS37B, TBKBP1, GRB7, SLC35H1, SCNN1A, STMN3, PGPEP1, ACTRT2, SLC22A12, BTBD8, POPDC2, SLC22A11, ZNF688, ASCL5, MS4A10, DFFA, DHX58, BDH2, SLC34A1, KIRREL1, PACSIN3, TMED1, BAX, ZNF764, WFIKKN1, DNAJC5, MAZ, CAB39, C1QTNF8, PRXL2B, TAPBPL, AP1M2, SCRN2, ELMO1, GINS2, TMED5, MAPK3, GNPDA1, CCDC78, PRM3, DNAI3, ANKRD16, SPATS2L, IDH2, CTNNBIP1, WDR24, TRABD, FAM180B, AHI1, CYP24A1, ATP1A1, WDR90, LHB, DNAJC4, HINFP, POGLUT1, TEX55, RASGRP2, MSLN, ADK, CAPN15, NWD1, EBF1, MSS51, NHLRC4, CD27, OPRL1, SRPK1, TREH, SRSF3, RO60, TNP2, SLC7A6, UPK1B, AVIL, PRELID1, GOLGB1, SF1, CXCR5, PPP6R2, CD84, ADGRE1, CTSA, S1PR1, LRRC46, SPSB2, PKP1, LMF2, REL, ABCB9, PIK3R2, NFE2L1, MOV10L1, MRPL4, ACOT7, MED26, DENND6B, ZEB1, CPSF7, MALT1, ORMDL3, MED25, UNKL, EAF2, DNTTIP1, TCEA2, GNG13, PNPO, TMEM25, ARHGEF25, EIF2B2, PSMC3, C1orf146, DNAJC7, STARD3, RABL2B, PARP15, CENPS-CORT, LIME1, KMT5A, SLC38A9, HYKK, PCMTD2, RBM17, WFDC9, CSRP1, HOXA5, GPR141, NPEPPS, CD5, GABARAPL1, NFKB1, MLX, SSBP4, INHBE, PERP, PIH1D1, DENR, CMTM6, RNF14, PGA3, GDPD3, DRC12, NPBWR2, BATF, RPL22, GPR153, DCAF8, SCHIP1, PUS10, SNAI1, CHRNB4, DOK3, HIC2, SLC16A14, FBXL20, CCDC86, CDC37, MPHOSPH9, TRAPPC4, ARHGAP31, PPP3CB, MS4A15, NIT1, CDH22, MLC1, GYS1, TTF2, PCIF1, OR10H4, VEGFB, ERBB2, UBE2C, NLRX1, SLC4A7, POLQ, RHOT2, USF1, FCER1G, C2CD2L, MBD3L5, IRF3, HBS1L, B4GALT5, SAXO4, METRN, NEURL2, CD5L, CCN1, PRMT1, FERMT3, HMBS, FBXL2, SLC26A8, CYP27B1, SOX8, HIRIP3, HOXA1, MADD, ZNF710, SPEF2, HOXA4, CD4, KCTD20, PEX13, GPR108, RNF207, HK3, UGT3A2, MPZL3, CD2BP2, SPMIP7, EZH1, OGFOD2, EOMES, METTL26, SPN, HDDC3, IFI30, C1D, INAVA, CLPP, CLTC, MCOLN2, UTP4, ZNF467, NUP160, POMC

Column: LSA-2020-00650.nxml--Gene
Caption: 0.1 after adjustment for multiple testing of 71 SNP–gene pairs in monocytes, Fig 2A. **Table 3**  Expression quantitative trait loci with some evidence of genotype–phenotype interactionRGS1RNU6-376PADCY3CLECL1TNFRSF14ORMDL3GSDMBTUBD1PKIASLC44A2METTL21BBACH2SP140ETV7ARL6IP4
Genes (13): BACH2, SLC44A2, RGS1, PKIA, ADCY3, ORMDL3, GSDMB, ARL6IP4, ETV7, EEF1AKMT3, TUBD1, TNFRSF14, SP140
